Paper: PMC7701279
Source: Rummagene, which extracts columns of genes from supplementary tables. Genes are given as human symbols even where the study used another organism, and not in the table's order.

Column: Table_1.docx-2-Gene
Caption: from the cBioPortal online database “https://www.cbioportal.org/” (23). Details of the patients are listed in **Supplemental Table S1**  Click here for additional data file
Genes (30): ANKRD30A, KERA, CXorf49B, SCN2B, ART3, CT83, FZD9, KIAA0319, C1QL2, POU5F1, VGLL1, OLAH, AMY1A, NR2E1, MATN4, ROPN1B, GABBR2, SCN7A, RHCG, SLC26A9, HORMAD1, LEMD1, ROPN1, ABCA8, ZBTB16, CHODL, A2ML1, FABP7, TEX19, WNT6
